Paper: PMC4403341
Source: Rummagene, which extracts columns of genes from supplementary tables. Genes are given as human symbols even where the study used another organism, and not in the table's order.

Column: ncomms7683-s5.xlsx-Sheet1-Unnamed_1
Caption: Supplementary Data 4Detailed regulatory and literature information on a selected subset of TEAD target genes. For the genes that are displayed in Figure 7b the number of predicted AP1 and TEAD enhancers are presented here (together with their spatial decomposition). The genes that are mir200a or mir200b targets based on Bracken et al. publication is indicated in the table under the Mir-200 section. And finally, the publications (along with their PMID) that support the role of the gene in invasion and/or melanoma is indicated in the Literature section of the table
Genes (26): EGFR CD274 WNT5A AXL IL6 FGF2 COL13A1 HBEGF SOX9 TCF4 FOSL1 CXCL8 FOXP1 SLIT2 CRIM1 ELK3 PODXL TRPC4 VEGFC COL5A2 ALCAM SERPINE1 EPHA2 CHRDL1 ZEB1 IL7R

Column: ncomms7683-s7.xlsx-Sheet1-Supplementary_Table_13_TEAD-target_signature
Caption: Supplementary Data 6TEAD-target signature. The genes that are predicted as TEAD targets and have log2FC>|1| expression in TEAD-KD
Genes (109): IRF1 ZNF185 VEGFC TRABD2A ODAD2 TRPC4 HSPB7 HBEGF DKK3 NR2F2 HIC1 SECTM1 LAYN LRRC17 ITGB4 IDO1 CXCL1 ABCC3 FZD2 SLC15A3 AMPD3 GUCY1B1 COLEC12 DSE SERPINB7 PODXL VIPR1 MT2A PLAU ARL4D CLU COL13A1 TRHDE COL5A1 CMKLR2 CSF1 PPARG INHBE ZNF804A ZNF385D SOD3 COL5A2 FOXG1 COL6A3 NTNG1 CFB NEXN FGF2 VCAM1 CCDC80 SAMD9L DKK1 TNFRSF9 TRIM58 GALNT14 LMO7 CPA4 PXDN GDF5 TPM4 KRT80 IFI44L EDN1 IL20RB G0S2 RASGRF2 NECTIN3 DDAH1 SH3RF1 TPM1 ELK3 ITGB1 NNMT POSTN AOX1 SMAGP KRT81 FGF1 PPP1R14B FCF1 IL6 ATP8B1 EPHB1 MYLK PTPRF COL1A1 SCN9A RIN1 TOX2 LRATD1 ESM1 CXCL2 BNC1 EPHB2 CXCL8 GREM1 ANKRD29 PDGFB TENM2 GCNT1 SLC14A1 CRIM1 MECOM NMNAT2 EGFR SNED1 FOXF1 CXCL3 ST8SIA5
